Paper: PMC9687378
Gene lists read by software from the paper's tables and supplementary files (Rummagene). Names were converted to human gene symbols, whatever the organism studied; row order is not kept.

Column: bioengineering-09-00642.nxml--Gene
Caption: APL, we compared these entities to normal samples separately. The results are presented in **Table 4**  The most important differentially expressed CD genes between AML subtypes and normal controls in the microarray dataset. Cohen’s D values are indicated for each dichotomous comparison (group A/left vs. group B/right). Positive values indicate higher expression in group A. Negative values indicate higher expression in group B. Values < 0.7 were set to 0CD1DCD3DCD9CD11bCD13CD14CD18CD24CD32CD33CD37CD44CD50CD52CD62LCD66bCD66cCD71CD81CD83CD87CD88CD97CD98CD99CD107bCD114CD119CD120bCD132CD135CD157CD210ACD218bCD225CD230CD233CD235aCD235bCD236CD240DCD241CD256CD257CD282CD339CD354CD369
Genes (43): ANPEP BST1 C5AR1 CD14 CD1D CD24 CD33 CD37 CD3D CD44 CD52 CD81 CD83 CD9 CD99 CEACAM6 CEACAM8 CLEC7A CSF3R FLT3 GYPA GYPB GYPC ICAM3 IFITM1 IFNGR1 IL18RAP IL2RG ITGB2 JAG1 LAMP2 PLAUR PRNP RHAG RHD SELL SLC4A1 TFRC TLR2 TNFRSF1B TNFSF13 TNFSF13B TREM1
